Paper: PMC7566486 (part 1 of 2)
Gene lists read by software from the paper's tables and supplementary files (Rummagene). Names were converted to human gene symbols, whatever the organism studied; row order is not kept.

Column: 41598_2020_Article_74276.nxml--Genomically_co-localized_signatures
Caption: genes. This resulted in the identification of 101 pan-cancer genomically co-localized gene signatures (Table S**2**)  List of tumor suppressing genomically co-localized signatures associated with deletionsUBE2J2MIIPCASP8AP2CCAR2HRASCUL5COG6TRIP11TMEM208APRTPSMB6SELENOO
Genes (12): APRT, CASP8AP2, CCAR2, COG6, CUL5, HRAS, MIIP, PSMB6, SELENOO, TMEM208, TRIP11, UBE2J2

Column: 41598_2020_Article_74276.nxml--Reference
Genes (20): ACBD3, ADRM1, AKAP9, ASH2L, COPS6, DUS1L, ERGIC2, PAK2, PIK3CA, RAB18, RAD21, ROMO1, RPL28, SCAMP3, SHARPIN, SNRPB, YIF1B, YTHDF3, ZFP14, ZNF304

Column: 41598_2020_74276_MOESM3_ESM.xlsx-Sheet1-Unnamed_1; 41598_2020_74276_MOESM3_ESM.xlsx-Sheet1-Unnamed_2
Caption: genes. This resulted in the identification of 101 pan-cancer genomically co-localized gene signatures (Table **S2**)  Supplementary file3
Genes (19): ATAD3A, AURKAIP1, B3GALT6, C1orf159, CDK11B, CPTP, DVL1, FAAP20, INTS11, MIB2, MRPL20, NOC2L, PUSL1, SDF4, SSU72, THAP3, UBE2J2, WRAP73, ZBTB48

Column: 41598_2020_74276_MOESM3_ESM.xlsx-Sheet1-Unnamed_5; 41598_2020_74276_MOESM3_ESM.xlsx-Sheet1-Unnamed_6
Caption: genes. This resulted in the identification of 101 pan-cancer genomically co-localized gene signatures (Table **S2**)  Supplementary file3
Genes (19): AGTRAP, CENPS, CENPS-CORT, CORT, CTNNBIP1, DFFA, EXOSC10, FBXO2, FBXO44, FBXO6, KIAA2013, MAD2L2, MIIP, NMNAT1, PEX14, PGD, PLOD1, SRM, UBIAD1

Column: 41598_2020_74276_MOESM3_ESM.xlsx-Sheet1-Unnamed_9; 41598_2020_74276_MOESM3_ESM.xlsx-Sheet1-Unnamed_10
Caption: genes. This resulted in the identification of 101 pan-cancer genomically co-localized gene signatures (Table **S2**)  Supplementary file3
Genes (20): ATP6V0B, B4GALT2, C1orf50, DMAP1, DPH2, EBNA1BP2, EIF2B3, ERI3, HECTD3, MED8, MUTYH, NFYC, PPIE, PPIH, RNF220, SVBP, TMEM53, TOE1, UROD, ZNF691

Column: 41598_2020_74276_MOESM3_ESM.xlsx-Sheet1-Unnamed_13; 41598_2020_74276_MOESM3_ESM.xlsx-Sheet1-Unnamed_14
Caption: genes. This resulted in the identification of 101 pan-cancer genomically co-localized gene signatures (Table **S2**)  Supplementary file3
Genes (15): BTF3L4, CMPK1, EFCAB14, EPS15, GPBP1L1, KLHL27, LRRC41, NRDC, NSUN4, OSBPL9, RNF11, SPATA6, STIL, TMEM69, TXNDC12

Column: 41598_2020_74276_MOESM3_ESM.xlsx-Sheet1-Unnamed_17; 41598_2020_74276_MOESM3_ESM.xlsx-Sheet1-Unnamed_18
Caption: genes. This resulted in the identification of 101 pan-cancer genomically co-localized gene signatures (Table **S2**)  Supplementary file3
Genes (20): ACADM, ANKRD13C, DOCK7, EFCAB7, FPGT, FUBP1, GNG12, LEPROT, LRRC40, MIER1, MIGA1, PIGK, SERBP1, SLC35D1, SRSF11, TYW3, USP1, USP33, ZRANB2, ZZZ3

Column: 41598_2020_74276_MOESM3_ESM.xlsx-Sheet1-Unnamed_21; 41598_2020_74276_MOESM3_ESM.xlsx-Sheet1-Unnamed_22
Caption: genes. This resulted in the identification of 101 pan-cancer genomically co-localized gene signatures (Table **S2**)  Supplementary file3
Genes (14): ADGRL4, GBP1, GBP2, GBP3, GBP4, GBP5, GBP6, GBP7, GFI1, IFI44, IFI44L, LRRC8C, MCOLN2, NEXN

Column: 41598_2020_74276_MOESM3_ESM.xlsx-Sheet1-Unnamed_25; 41598_2020_74276_MOESM3_ESM.xlsx-Sheet1-Unnamed_26
Caption: genes. This resulted in the identification of 101 pan-cancer genomically co-localized gene signatures (Table **S2**)  Supplementary file3
Genes (16): AMPD1, C1orf162, CD101, CD2, CD53, CD58, CHI3L2, CSF1, DENND2D, DRAM2, KCNA3, OLFML3, PTPN22, RAP1A, TENT5C, TMIGD3

Column: 41598_2020_74276_MOESM3_ESM.xlsx-Sheet1-Unnamed_29
Caption: genes. This resulted in the identification of 101 pan-cancer genomically co-localized gene signatures (Table **S2**)  Supplementary file3
Genes (19): CHTOP, CKS1B, CRTC2, FLAD1, HAX1, ILF2, JTB, LYSMD1, MRPL9, PI4KB, PMVK, PRUNE1, PSMB4, PSMD4, PYGO2, SNAPIN, UBE2Q1, VPS72, ZNF687

Column: 41598_2020_74276_MOESM3_ESM.xlsx-Sheet1-Unnamed_30
Caption: genes. This resulted in the identification of 101 pan-cancer genomically co-localized gene signatures (Table **S2**)  Supplementary file3
Genes (20): CHTOP, CKS1B, CRTC2, FLAD1, HAX1, ILF2, JTB, LYSMD1, MRPL9, PI4KB, PMVK, PRUNE1, PSMB4, PSMD4, PYGO2, SCNM1, SNAPIN, UBE2Q1, VPS72, ZNF687

Column: 41598_2020_74276_MOESM3_ESM.xlsx-Sheet1-Unnamed_33; 41598_2020_74276_MOESM3_ESM.xlsx-Sheet1-Unnamed_34
Caption: genes. This resulted in the identification of 101 pan-cancer genomically co-localized gene signatures (Table **S2**)  Supplementary file3
Genes (17): CRCT1, IVL, LCE3D, LCE3E, PGLYRP3, RPTN, S100A8, SPRR1A, SPRR1B, SPRR2A, SPRR2B, SPRR2D, SPRR2E, SPRR2F, SPRR2G, SPRR3, SPRR4

Column: 41598_2020_74276_MOESM3_ESM.xlsx-Sheet1-Unnamed_37; 41598_2020_74276_MOESM3_ESM.xlsx-Sheet1-Unnamed_38
Caption: genes. This resulted in the identification of 101 pan-cancer genomically co-localized gene signatures (Table **S2**)  Supplementary file3
Genes (20): CRTC2, DPM3, ENTREP3, FLAD1, HAX1, JTB, KRTCAP2, LAMTOR2, METTL25B, MRPL24, MSTO1, MTX1, NAXE, PMF1, PMVK, PRCC, PYGO2, SCAMP3, SNAPIN, UBE2Q1

Column: 41598_2020_74276_MOESM3_ESM.xlsx-Sheet1-Unnamed_41
Caption: genes. This resulted in the identification of 101 pan-cancer genomically co-localized gene signatures (Table **S2**)  Supplementary file3
Genes (19): AIM2, ARHGAP30, CD244, CD48, CD84, FCER1G, FCGR2A, FCGR2B, FCGR3A, FCRL3, FCRL5, FCRL6, LY9, MNDA, PYHIN1, SLAMF1, SLAMF6, SLAMF7, SLAMF8

Column: 41598_2020_74276_MOESM3_ESM.xlsx-Sheet1-Unnamed_42
Caption: genes. This resulted in the identification of 101 pan-cancer genomically co-localized gene signatures (Table **S2**)  Supplementary file3
Genes (20): AIM2, ARHGAP30, CD244, CD48, CD84, FCER1G, FCGR2A, FCGR2B, FCGR2C, FCGR3A, FCRL3, FCRL5, FCRL6, LY9, MNDA, PYHIN1, SLAMF1, SLAMF6, SLAMF7, SLAMF8

Column: 41598_2020_74276_MOESM3_ESM.xlsx-Sheet1-Unnamed_45; 41598_2020_74276_MOESM3_ESM.xlsx-Sheet1-Unnamed_46
Caption: genes. This resulted in the identification of 101 pan-cancer genomically co-localized gene signatures (Table **S2**)  Supplementary file3
Genes (20): ABCB10, ACBD3, AIDA, ANGEL2, ARID4B, BROX, EPRS1, EXOC8, FBXO28, GPATCH2, HEATR1, IARS2, NUP133, RAB3GAP2, SDE2, SPRTN, SRP9, TAF1A, TOMM20, WDR26

Column: 41598_2020_74276_MOESM3_ESM.xlsx-Sheet1-Unnamed_53; 41598_2020_74276_MOESM3_ESM.xlsx-Sheet1-Unnamed_54
Caption: genes. This resulted in the identification of 101 pan-cancer genomically co-localized gene signatures (Table **S2**)  Supplementary file3
Genes (20): ACVR1, ACVR2A, ARL5A, ARL6IP6, BAZ2B, CD302, EPC2, FMNL2, GPD2, MARCHF7, MBD5, MMADHC, ORC4, PRPF40A, RBM43, RIF1, SPOPL, STAM2, TANC1, TANK

Column: 41598_2020_74276_MOESM3_ESM.xlsx-Sheet1-Unnamed_57; 41598_2020_74276_MOESM3_ESM.xlsx-Sheet1-Unnamed_58
Caption: genes. This resulted in the identification of 101 pan-cancer genomically co-localized gene signatures (Table **S2**)  Supplementary file3
Genes (17): ABI2, BMPR2, CARF, CCNYL1, CREB1, FAM117B, FASTKD2, INO80D, KLF7, NBEAL1, NDUFS1, PARD3B, PIKFYVE, PLEKHM3, RAPH1, WDR12, ZDBF2

Column: 41598_2020_74276_MOESM3_ESM.xlsx-Sheet1-Unnamed_61; 41598_2020_74276_MOESM3_ESM.xlsx-Sheet1-Unnamed_62
Caption: genes. This resulted in the identification of 101 pan-cancer genomically co-localized gene signatures (Table **S2**)  Supplementary file3
Genes (18): ANKRD28, AZI2, CAPN7, CLASP2, CMTM6, EAF1, EPM2AIP1, GOLGA4, NR1D2, NR2C2, PDCD6IP, RAB5A, RBSN, SLC4A7, STT3B, TBC1D5, TOP2B, UBP1

Column: 41598_2020_74276_MOESM3_ESM.xlsx-Sheet1-Unnamed_65
Caption: genes. This resulted in the identification of 101 pan-cancer genomically co-localized gene signatures (Table **S2**)  Supplementary file3
Genes (20): ABHD14A, APEH, CCDC51, CCDC71, CYB561D2, DALRD3, DHX30, ELP6, IFRD2, MON1A, NAA80, NDUFAF3, NPRL2, RRP9, TEX264, TMA7, TMEM115, TUSC2, TWF2, UQCRC1

Column: 41598_2020_74276_MOESM3_ESM.xlsx-Sheet1-Unnamed_66
Caption: genes. This resulted in the identification of 101 pan-cancer genomically co-localized gene signatures (Table **S2**)  Supplementary file3
Genes (19): ABHD14A, APEH, CCDC51, CCDC71, CYB561D2, DALRD3, DHX30, ELP6, IFRD2, MON1A, NDUFAF3, NPRL2, RRP9, TEX264, TMA7, TMEM115, TUSC2, TWF2, UQCRC1

Column: 41598_2020_74276_MOESM3_ESM.xlsx-Sheet1-Unnamed_69; 41598_2020_74276_MOESM3_ESM.xlsx-Sheet1-Unnamed_70
Caption: genes. This resulted in the identification of 101 pan-cancer genomically co-localized gene signatures (Table **S2**)  Supplementary file3
Genes (20): ACTR8, APPL1, ARF4, ATXN7, CCDC66, DCAF1, DCP1A, DENND6A, NEK4, PBRM1, PDE12, PXK, RAD54L2, SFMBT1, SLMAP, SUCLG2, TASOR, TMF1, UBA3, WDR82

Column: 41598_2020_74276_MOESM3_ESM.xlsx-Sheet1-Unnamed_73; 41598_2020_74276_MOESM3_ESM.xlsx-Sheet1-Unnamed_74
Caption: genes. This resulted in the identification of 101 pan-cancer genomically co-localized gene signatures (Table **S2**)  Supplementary file3
Genes (16): ABI3BP, ARHGAP31, BTLA, CD200R1, CD80, CD86, CD96, GCSAM, HCLS1, PARP14, PARP15, PARP9, TIGIT, TRAT1, ZBED2, ZNF80

Column: 41598_2020_74276_MOESM3_ESM.xlsx-Sheet1-Unnamed_77; 41598_2020_74276_MOESM3_ESM.xlsx-Sheet1-Unnamed_78
Caption: genes. This resulted in the identification of 101 pan-cancer genomically co-localized gene signatures (Table **S2**)  Supplementary file3
Genes (17): ABTB1, ACAD9, CHCHD6, COPG1, EEFSEC, H1-10, HMCES, ISY1, MCM2, RPN1, RUVBL1, SEC61A1, SLC41A3, TPRA1, TXNRD3, UMPS, ZXDC

Column: 41598_2020_74276_MOESM3_ESM.xlsx-Sheet1-Unnamed_81; 41598_2020_74276_MOESM3_ESM.xlsx-Sheet1-Unnamed_82
Caption: genes. This resulted in the identification of 101 pan-cancer genomically co-localized gene signatures (Table **S2**)  Supplementary file3
Genes (17): ECT2, EIF5A2, FNDC3B, GNB4, MFN1, MYNN, NAALADL2, NCEH1, PHC3, PIK3CA, PLD1, PRKCI, SEC62, SKIL, TBL1XR1, ZMAT3, ZNF639

Column: 41598_2020_74276_MOESM3_ESM.xlsx-Sheet1-Unnamed_85; 41598_2020_74276_MOESM3_ESM.xlsx-Sheet1-Unnamed_86
Caption: genes. This resulted in the identification of 101 pan-cancer genomically co-localized gene signatures (Table **S2**)  Supplementary file3
Genes (17): CEP19, DLG1, FBXO45, FYTTD1, LMLN, LRCH3, NCBP2, PAK2, PCYT1A, PIGX, RNF168, RPL35A, RUBCN, SENP5, UBXN7, WDR53, ZNF141

Column: 41598_2020_74276_MOESM3_ESM.xlsx-Sheet1-Unnamed_89; 41598_2020_74276_MOESM3_ESM.xlsx-Sheet1-Unnamed_90
Caption: genes. This resulted in the identification of 101 pan-cancer genomically co-localized gene signatures (Table **S2**)  Supplementary file3
Genes (15): ARAP2, KLF3, KLHL5, N4BP2, PDS5A, PGM2, RBM47, RELL1, RFC1, SLC30A9, SMIM14, TMEM33, UBE2K, UGDH, WDR19

Column: 41598_2020_74276_MOESM3_ESM.xlsx-Sheet1-Unnamed_93; 41598_2020_74276_MOESM3_ESM.xlsx-Sheet1-Unnamed_94
Caption: genes. This resulted in the identification of 101 pan-cancer genomically co-localized gene signatures (Table **S2**)  Supplementary file3
Genes (19): ANKRD17, CCNG2, CCNI, CNOT6L, COX18, DCK, G3BP2, GRSF1, MOB1B, NUP54, RCHY1, RUFY3, SCARB2, SDAD1, SEPTIN11, SHROOM3, THAP6, USO1, UTP3

Column: 41598_2020_74276_MOESM3_ESM.xlsx-Sheet1-Unnamed_97; 41598_2020_74276_MOESM3_ESM.xlsx-Sheet1-Unnamed_98
Caption: genes. This resulted in the identification of 101 pan-cancer genomically co-localized gene signatures (Table **S2**)  Supplementary file3
Genes (19): ADH5, CCSER1, CISD2, DNAJB14, EIF4E, FAM13A, HERC3, LAMTOR3, METAP1, NFKB1, PDLIM5, PPA2, PPP3CA, RAP1GDS1, SMARCAD1, TET2, TIGD2, TRMT10A, UBE2D3

Column: 41598_2020_74276_MOESM3_ESM.xlsx-Sheet1-Unnamed_101; 41598_2020_74276_MOESM3_ESM.xlsx-Sheet1-Unnamed_102
Caption: genes. This resulted in the identification of 101 pan-cancer genomically co-localized gene signatures (Table **S2**)  Supplementary file3
Genes (20): C5orf22, CPLANE1, DNAJC21, DROSHA, GOLPH3, LMBRD2, MRPS30, MTMR12, NADK2, NIPBL, NUP155, PAIP1, PRKAA1, RAD1, RICTOR, RIMOC1, TARS1, TTC33, ZBTB35, ZFR

Column: 41598_2020_74276_MOESM3_ESM.xlsx-Sheet1-Unnamed_105; 41598_2020_74276_MOESM3_ESM.xlsx-Sheet1-Unnamed_106
Caption: genes. This resulted in the identification of 101 pan-cancer genomically co-localized gene signatures (Table **S2**)  Supplementary file3
Genes (20): AGGF1, AP3B1, BDP1, CERT1, ERBIN, FCHO2, GFM2, MSH3, POLK, RAD17, RASA1, SCAMP1, SLC30A5, TENT2, TMEM161B, TMEM167A, TNPO1, TRAPPC13, TRIM23, ZFYVE16

Column: 41598_2020_74276_MOESM3_ESM.xlsx-Sheet1-Unnamed_109; 41598_2020_74276_MOESM3_ESM.xlsx-Sheet1-Unnamed_110
Caption: genes. This resulted in the identification of 101 pan-cancer genomically co-localized gene signatures (Table **S2**)  Supplementary file3
Genes (20): AFF4, APC, C5orf24, CEP120, CSNK1G3, DMXL1, FNIP1, PGGT1B, PJA2, PPIP5K2, PRRC1, PURA, RAD50, SEC24A, SLC25A46, SMAD5, SRFBP1, TMED7, WDR36, YTHDC2

Column: 41598_2020_74276_MOESM3_ESM.xlsx-Sheet1-Unnamed_113
Caption: genes. This resulted in the identification of 101 pan-cancer genomically co-localized gene signatures (Table **S2**)  Supplementary file3
Genes (18): H1-2, H2AC13, H2AC17, H2AC6, H2AC7, H2AC8, H2BC11, H2BC12, H2BC15, H2BC17, H2BC4, H2BC5, H2BC7, H2BC8, H3C10, H3C4, H4C8, H4C9

Column: 41598_2020_74276_MOESM3_ESM.xlsx-Sheet1-Unnamed_114
Caption: genes. This resulted in the identification of 101 pan-cancer genomically co-localized gene signatures (Table **S2**)  Supplementary file3
Genes (15): H1-2, H2AC13, H2AC17, H2AC6, H2AC7, H2AC8, H2BC11, H2BC12, H2BC15, H2BC17, H2BC5, H3C10, H3C4, H4C8, H4C9

Column: 41598_2020_74276_MOESM3_ESM.xlsx-Sheet1-Unnamed_117
Caption: genes. This resulted in the identification of 101 pan-cancer genomically co-localized gene signatures (Table **S2**)  Supplementary file3
Genes (13): AIF1, HLA-A, HLA-B, HLA-C, HLA-E, HLA-F, HLA-G, LST1, LTA, LTB, MICB, OR2I1, UBD

Column: 41598_2020_74276_MOESM3_ESM.xlsx-Sheet1-Unnamed_118
Caption: genes. This resulted in the identification of 101 pan-cancer genomically co-localized gene signatures (Table **S2**)  Supplementary file3
Genes (14): AIF1, HFE, HLA-A, HLA-B, HLA-C, HLA-E, HLA-F, HLA-G, LST1, LTA, LTB, MICB, OR2I1, UBD

Column: 41598_2020_74276_MOESM3_ESM.xlsx-Sheet1-Unnamed_121; 41598_2020_74276_MOESM3_ESM.xlsx-Sheet1-Unnamed_122
Caption: genes. This resulted in the identification of 101 pan-cancer genomically co-localized gene signatures (Table **S2**)  Supplementary file3
Genes (17): AIF1, FGD2, GPSM3, HLA-DMA, HLA-DMB, HLA-DOA, HLA-DPA1, HLA-DPB1, HLA-DQA1, HLA-DQB1, HLA-DQB2, HLA-DRA, HLA-DRB1, HLA-DRB5, HLA-E, LST1, PSMB9

Column: 41598_2020_74276_MOESM3_ESM.xlsx-Sheet1-Unnamed_125; 41598_2020_74276_MOESM3_ESM.xlsx-Sheet1-Unnamed_126
Caption: genes. This resulted in the identification of 101 pan-cancer genomically co-localized gene signatures (Table **S2**)  Supplementary file3
Genes (20): AARS2, BYSL, CNPY3, KLC4, KLHDC3, MAD2L1BP, MEA1, MED20, MRPL14, MRPL2, MRPS18A, POLR1C, PPP2R5D, RPL7L1, RRP36, SLC35B2, TAF8, TBCC, TJAP1, YIPF3

Column: 41598_2020_74276_MOESM3_ESM.xlsx-Sheet1-Unnamed_129; 41598_2020_74276_MOESM3_ESM.xlsx-Sheet1-Unnamed_130
Caption: genes. This resulted in the identification of 101 pan-cancer genomically co-localized gene signatures (Table **S2**)  Supplementary file3
Genes (20): ASCC3, CASP8AP2, CCNC, CD164, CDC40, CDC50A, DOP1A, FBXL4, HACE1, IBTK, MANEA, MAP3K7, PHIP, RNGTT, SEC63, SENP6, SYNCRIP, UFL1, USP45, ZNF292

Column: 41598_2020_74276_MOESM3_ESM.xlsx-Sheet1-Unnamed_133; 41598_2020_74276_MOESM3_ESM.xlsx-Sheet1-Unnamed_134
Caption: genes. This resulted in the identification of 101 pan-cancer genomically co-localized gene signatures (Table **S2**)  Supplementary file3
Genes (17): ARID1B, DCPH1, FBXO5, GINM1, KATNA1, LATS1, LRP11, MTRF1L, NUP43, PCMT1, PPIL4, SASH1, SCAF8, SNX9, SYNJ2, TAB2, ZBTB2

Column: 41598_2020_74276_MOESM3_ESM.xlsx-Sheet1-Unnamed_137; 41598_2020_74276_MOESM3_ESM.xlsx-Sheet1-Unnamed_138
Caption: genes. This resulted in the identification of 101 pan-cancer genomically co-localized gene signatures (Table **S2**)  Supplementary file3
Genes (20): AP5Z1, BRAT1, CHLSN, CHST12, COX19, DAGLB, DNAAF5, EIF3B, GET4, INTS1, INTS15, MAD1L1, MRM2, NUDT1, PRKAR1B, PSMG3, SNX8, WIPI2, ZFAND2A, ZNF316

Column: 41598_2020_74276_MOESM3_ESM.xlsx-Sheet1-Unnamed_141; 41598_2020_74276_MOESM3_ESM.xlsx-Sheet1-Unnamed_142
Caption: genes. This resulted in the identification of 101 pan-cancer genomically co-localized gene signatures (Table **S2**)  Supplementary file3
Genes (17): AKAP9, ANKIB1, CASD1, CLDN12, CYP51A1, DBF4, FAM133B, GATAD1, GTPBP10, KRIT1, MTERF1, PEX1, PPP1R9A, RBM48, SLC25A13, SLC25A40, VPS50

Column: 41598_2020_74276_MOESM3_ESM.xlsx-Sheet1-Unnamed_145; 41598_2020_74276_MOESM3_ESM.xlsx-Sheet1-Unnamed_146
Caption: genes. This resulted in the identification of 101 pan-cancer genomically co-localized gene signatures (Table **S2**)  Supplementary file3
Genes (20): ALKBH4, AP4M1, ATP5MF, BUD31, COPS6, CPSF4, FIS1, LAMTOR4, LRWD1, MOSPD3, PDAP1, POLR2J, POP7, PPP1R35, PRKRIP1, PTCD1, SEM1, SLC12A9, TRAPPC14, ZNHIT1

Column: 41598_2020_74276_MOESM3_ESM.xlsx-Sheet1-Unnamed_157; 41598_2020_74276_MOESM3_ESM.xlsx-Sheet1-Unnamed_158
Caption: genes. This resulted in the identification of 101 pan-cancer genomically co-localized gene signatures (Table **S2**)  Supplementary file3
Genes (13): GIMAP1, GIMAP2, GIMAP4, GIMAP5, GIMAP6, GIMAP7, GIMAP8, NOS3, NUB1, PTPRN2, RARRES2, TMEM176A, TMEM176B

Column: 41598_2020_74276_MOESM3_ESM.xlsx-Sheet1-Unnamed_161; 41598_2020_74276_MOESM3_ESM.xlsx-Sheet1-Unnamed_162
Caption: genes. This resulted in the identification of 101 pan-cancer genomically co-localized gene signatures (Table **S2**)  Supplementary file3
Genes (19): BIN3, C8orf58, CCAR2, CCDC25, CHMP7, ELP3, ENTPD4, EXTL3, HMBOX1, INTS9, KCTD9, POLR3D, PPP2R2A, PPP3CC, R3HCC1, TNFRSF10A, TNFRSF10B, TRIM35, ZNF395

Column: 41598_2020_74276_MOESM3_ESM.xlsx-Sheet1-Unnamed_165; 41598_2020_74276_MOESM3_ESM.xlsx-Sheet1-Unnamed_166
Caption: genes. This resulted in the identification of 101 pan-cancer genomically co-localized gene signatures (Table **S2**)  Supplementary file3
Genes (20): ADAM9, AP3M2, ASH2L, BAG4, BRF2, DDHD2, ERLIN2, GOLGA7, KAT6A, LSM1, MAK16, NSD3, PLPBP, PLPP5, POFUT3, PPP2CB, SARAF, TM2D2, VDAC3, WRN

Column: 41598_2020_74276_MOESM3_ESM.xlsx-Sheet1-Unnamed_169; 41598_2020_74276_MOESM3_ESM.xlsx-Sheet1-Unnamed_170
Caption: genes. This resulted in the identification of 101 pan-cancer genomically co-localized gene signatures (Table **S2**)  Supplementary file3
Genes (20): ARFGEF1, ARMC1, BPNT2, CSPP1, LYPLA1, MTFR1, NCOA2, RAB2A, RB1CC1, STAU2, TCEA1, TERF1, TGS1, TMEM68, TRAM1, UBE2V2, UBE2W, UBXN2B, VCPIP1, YTHDF3

Column: 41598_2020_74276_MOESM3_ESM.xlsx-Sheet1-Unnamed_173; 41598_2020_74276_MOESM3_ESM.xlsx-Sheet1-Unnamed_174
Caption: genes. This resulted in the identification of 101 pan-cancer genomically co-localized gene signatures (Table **S2**)  Supplementary file3
Genes (20): ATP6V1C1, AZIN1, CPNE3, DCAF13, DPY19L4, EMC2, FAM91A1, INTS8, MTDH, NBN, NUDCD1, OTUD6B, RAD21, SLC25A32, STK3, TAF2, UTP23, VIRMA, WASHC5, YWHAZ

Column: 41598_2020_74276_MOESM3_ESM.xlsx-Sheet1-Unnamed_177; 41598_2020_74276_MOESM3_ESM.xlsx-Sheet1-Unnamed_178
Caption: genes. This resulted in the identification of 101 pan-cancer genomically co-localized gene signatures (Table **S2**)  Supplementary file3
Genes (20): ADCK5, BOP1, COMMD5, DGAT1, EXOSC4, FBXL6, GLI4, GPAA1, HGH1, HSF1, LRRC14, MAF1, PPP1R16A, PUF60, PYCR3, SHARPIN, SLC52A2, VPS28, ZC3H3, ZFTRAF1

Column: 41598_2020_74276_MOESM3_ESM.xlsx-Sheet1-Unnamed_181; 41598_2020_74276_MOESM3_ESM.xlsx-Sheet1-Unnamed_182
Caption: genes. This resulted in the identification of 101 pan-cancer genomically co-localized gene signatures (Table **S2**)  Supplementary file3
Genes (20): CCDC107, CLTA, CREB3, DCTN3, EXOSC3, FANCG, FBXO10, GALT, GRHPR, HINT2, NUDT2, PIGO, POLR1E, RPP25L, SIGMAR1, STOML2, TESK1, TOMM5, UBE2R2, VCP

Column: 41598_2020_74276_MOESM3_ESM.xlsx-Sheet1-Unnamed_185; 41598_2020_74276_MOESM3_ESM.xlsx-Sheet1-Unnamed_186
Caption: genes. This resulted in the identification of 101 pan-cancer genomically co-localized gene signatures (Table **S2**)  Supplementary file3
Genes (20): ERCC6L2, FAM120A, FKTN, HNRNPK, IARS1, IPPK, NAA35, NCBP1, RAD23B, RNF20, SLC71A2, SMC2, SPIN1, SPTLC1, STX17, TMEM245, TSTD2, UBQLN1, ZNF484, ZNF510

Column: 41598_2020_74276_MOESM3_ESM.xlsx-Sheet1-Unnamed_189; 41598_2020_74276_MOESM3_ESM.xlsx-Sheet1-Unnamed_190
Caption: genes. This resulted in the identification of 101 pan-cancer genomically co-localized gene signatures (Table **S2**)  Supplementary file3
Genes (20): AK1, ARPC5L, BBLN, CDK9, DPM2, FPGS, LRSAM1, MAPKAP1, MRRF, NAIF1, NDUFA8, PSMB7, PTGES2, RABEPK, RPL12, RPL35, SLC2A8, ST6GALNAC6, TOR2A, ZNF79

Column: 41598_2020_74276_MOESM3_ESM.xlsx-Sheet1-Unnamed_193; 41598_2020_74276_MOESM3_ESM.xlsx-Sheet1-Unnamed_194
Caption: genes. This resulted in the identification of 101 pan-cancer genomically co-localized gene signatures (Table **S2**)  Supplementary file3
Genes (19): ABI1, ACBD5, ANKRD26, ARHGAP12, ARHGAP21, BMI1, CCDC7, CUL2, EPC1, ITGB1, KIAA1217, KIF5B, MASTL, MLLT10, MTPAP, PARD3, RAB18, WAC, YME1L1

Column: 41598_2020_74276_MOESM3_ESM.xlsx-Sheet1-Unnamed_197; 41598_2020_74276_MOESM3_ESM.xlsx-Sheet1-Unnamed_198
Caption: genes. This resulted in the identification of 101 pan-cancer genomically co-localized gene signatures (Table **S2**)  Supplementary file3
Genes (19): ADO, ARID5B, ASCC1, CCAR1, DDX21, DDX50, EIF4EBP2, HERC4, HNRNPH3, JMJD1C, KIFBP, NRBF2, REEP3, RUFY2, SAR1A, SGPL1, SIRT1, TET1, VPS26A

Column: 41598_2020_74276_MOESM3_ESM.xlsx-Sheet1-Unnamed_201; 41598_2020_74276_MOESM3_ESM.xlsx-Sheet1-Unnamed_202
Caption: genes. This resulted in the identification of 101 pan-cancer genomically co-localized gene signatures (Table **S2**)  Supplementary file3
Genes (19): ACTR1A, CUEDC2, CUTC, CWF19L1, DPCD, EXOSC1, FBXL15, FBXW4, HPS6, LZTS2, MRPL43, NDUFB8, NPM3, POLL, RRP12, SLC25A28, UBTD1, ZDHHC16, ZFYVE27

Column: 41598_2020_74276_MOESM3_ESM.xlsx-Sheet1-Unnamed_205; 41598_2020_74276_MOESM3_ESM.xlsx-Sheet1-Unnamed_206
Caption: genes. This resulted in the identification of 101 pan-cancer genomically co-localized gene signatures (Table **S2**)  Supplementary file3
Genes (20): ABRAXAS2, ATE1, CACUL1, CCDC186, DCLRE1A, EIF3A, IKZF5, MCMBP, NHLRC2, PDZD8, PLEKHA1, PRDX3, RAB11FIP2, SEC23IP, SHOC2, SLK, SMC3, TRUB1, WDR11, ZRANB1

Column: 41598_2020_74276_MOESM3_ESM.xlsx-Sheet1-Unnamed_209; 41598_2020_74276_MOESM3_ESM.xlsx-Sheet1-Unnamed_210
Caption: genes. This resulted in the identification of 101 pan-cancer genomically co-localized gene signatures (Table **S2**)  Supplementary file3
Genes (20): CHID1, DEAF1, GATD1, HRAS, MOB2, MRPL23, PIDD1, PNPLA2, POLR2L, PSMD13, PTDSS2, RASSF7, RIC8A, RNH1, RPLP2, SIGIRR, SIRT3, SLC25A22, TSSC4, ZNF511
